Paper: PMC12652185
Gene lists read by software from the paper's tables and supplementary files (Rummagene). Names were converted to human gene symbols, whatever the organism studied; row order is not kept.

Column: genes-16-01304.nxml-Table_2-Unnamed_6
Genes (5): BDNF, HTR1B, HTR2A, SLC6A4, TPH2
